Paper: PMC7552454
Source: Rummagene, which extracts columns of genes from supplementary tables. Genes are given as human symbols even where the study used another organism, and not in the table's order.

Column: 12903_2020_Article_1266.nxml--Gene_symbol
Caption: The PPI network constructed with the online STRING program consisted of **3**  Top 10 hub genes with higher degrees of PPI network of pulpitisPTPRCTLR8CD86IL6CCL2MMP9IL8SPI1ICAM1LCP2
Genes (10): PTPRC, IL6, CD86, ICAM1, CCL2, CXCL8, LCP2, TLR8, SPI1, MMP9

Column: 12903_2020_1266_MOESM5_ESM.xlsx-Additional_file5_PPI-node1
Caption: The PPI network constructed with the online STRING program consisted of 3873 edges and 46**5**  Additional file 5. Results of STRING analysis of DEGs
Genes (349): TIMP1, SLC16A7, EVI2B, NEGR1, ALAS2, SPP1, SLAMF7, RRM2, TFEC, APBB1IP, PROX1, CD68, STX11, NCF4, SH2D1A, CD79A, IRF8, ANPEP, SRPX2, CDH12, LCP2, HLA-DMA, FCER1G, PTPRB, IL24, FFAR2, KRT23, CD300A, TNFSF13B, TSPAN8, TMEM154, NCKAP1L, DUSP1, ESM1, CCL20, LILRB1, OLR1, F5, HCAR3, FYB1, ADGRG3, CCL7, C1orf162, GPR183, CLEC7A, PLA2G7, BATF, CD274, APOC1, MS4A1, SNX10, FCAR, DUSP5, EREG, HLF, SELL, HPGDS, ABCG1, CD3E, PER3, IKZF1, STAP1, SLA, MYO1F, ICAM1, CXCR4, CTLA4, GCH1, GK, FOS, FAM20A, ZFP36, SLC38A11, NR4A2, ABCA1, CSF2RB, CD1D, C3, ADGRL4, HAMP, JAML, BTLA, ADAMTS1, HPSE, SYTL3, GHR, PTPN22, DOCK8, KNL1, EDN1, ADGRE1, MMP7, STAT4, CXCL13, OSR2, CLEC12A, SELPLG, RGS9, SH3GL2, HLA-DQA1, COL4A1, MS4A6A, PCLAF, NCF2, FCGR2B, LPXN, ANLN, SLAMF8, PAX3, MMP9, SLC25A37, TEK, CLEC4C, NPL, BIN2, CCR2, FGFR2, MS4A14, ITGAL, IL1RN, DPP4, TGM2, GZMB, CSF3R, CNMD, CD84, CD86, CXCL2, TRIB1, AHSP, TET1, CXCL11, BAZ1A, PIM2, LRG1, TBXAS1, VLDLR, GAP43, RASGRP3, CTSH, CD163, SLAMF6, CXCL10, PARVG, TNFAIP3, PLAC8, PYHIN1, IL32, GBP1, NLRP7, ACTA2, CPVL, IGFBP4, LYPD1, LYZ, CHRDL1, CYBB, COL25A1, WARS1, ASPN, SLC16A10, MPZL3, CD93, PLPPR5, THEMIS, MECOM, LCTL, PI3, SERPINE1, SASH3, GBP5, CARD16, FCGR2A, CDH5, ALOX5AP, PLK3, BMP5, CXCL8, TLR8, SULF2, KIF5C, DPEP2, TRAF3IP3, SPI1, IL1A, DPP6, PPEF1, TNFAIP6, SLAMF1, CD300LF, PIK3CG, EDIL3, PLAUR, PTPN2, EAF2, IL1R2, IL6R, CEACAM1, CD37, ZBP1, SOD2, SLC11A1, BCL2A1, EFEMP1, CTSS, CXCL3, CCL24, MCEMP1, TC2N, ADAMTS4, LAT, CYRIB, SP140, NETO2, PDZRN4, LMO3, CD3D, CD2, NUSAP1, BIRC5, ADGRE2, FABP1, CD53, QPCT, HCK, NAIP, NR4A3, MZB1, HCAR2, SIGLEC10, FCRL2, CNTNAP4, CD3G, SAA1, FPR1, LCP1, PLAU, ADA, CALCRL, CHI3L1, CYSLTR1, JUNB, ARHGAP25, RHPN2, LGR4, KPNA2, KMO, COL12A1, GLIPR1, IFNG, CLSPN, SKAP1, RNASE6, VWC2, THEMIS2, NNMT, DLGAP5, FBLN5, VNN2, SELP, UCP2, KCNF1, FMNL1, MYO1G, IL6, RNASE2, VAV1, SNX20, ARPC1B, PTAFR, PNP, CASP5, CCDC178, CCNA2, NLRP3, SFRP4, LILRA5, TREM1, PTPRC, CXCR1, CSF2RA, CST7, LILRB4, HLA-DQB1, NKG7, NOD2, CEACAM4, IRF4, AOAH, DPT, CD69, CORO1A, CD48, MCL1, WAS, SKA3, IL23A, COL15A1, CLEC4A, ACSL1, CNTN4, FOSB, CGNL1, ANGPT2, MSR1, PLA2G2D, SIGLEC9, ZNF711, ACP5, ELMO1, ST8SIA4, CD226, CLEC4E, PLEK, ACSL5, HAS2, S1PR4, MS4A7, PRKCB, ATF3, S100A8, SLC9B2, CCL2, PLCG2, CD27, CD44, ARHGEF3, COL10A1, IGSF6, ASPM, TACC3, C5AR1, IDO1, NABP1, GPR84, SELE, PROK2, TAGAP, MCTP1, MOXD1, ISG20, PTPN6, SERPINA3, OPRK1, KCNAB2, PTGS2, SPC25, CD38, ADGRE3

Column: 12903_2020_1266_MOESM5_ESM.xlsx-Additional_file5_PPI-node2
Caption: The PPI network constructed with the online STRING program consisted of 3873 edges and 46**5**  Additional file 5. Results of STRING analysis of DEGs
Genes (349): RGS16, LCP1, IL1R2, FAP, CD93, HMOX1, TAGAP, TNFSF13B, ADGRG3, HLA-DQA1, PCLAF, CD300A, TRHDE, LILRB4, CTSS, CXCL11, STRIP2, NCF2, LILRB1, SLAMF6, COL12A1, GZMH, SIGLEC9, ANLN, CDH5, CD86, CCL7, ADAMDEC1, EYA1, CTSH, PLXNC1, SH2D1A, CHRDL1, F5, ARHGEF3, RSPO2, LRG1, CD69, GCH1, ADA, TACC3, PLEK, STAP1, ABCA1, CD1D, ACAP1, QPCT, CARD16, MS4A14, FFAR2, PI3, IL6, P2RY10, CALCRL, THEMIS, FCGR2B, CLXN, MYO1G, CD68, BIRC5, ADAMTS1, FCRL2, STX11, FCGR2A, FGFR2, DUSP1, PTPN2, ANGPT2, SOD2, RRM2, FOS, OPRK1, OLR1, VNN2, CD2, IL24, TEK, COL4A1, BARX1, KRT14, HAPLN1, SERPINA3, STAT4, ARHGAP25, IL6R, VLDLR, NRIP3, WARS1, PTGS2, NR4A2, LYZ, CD37, TSPAN8, NOD2, SAA1, MMP9, GPR183, ELMO1, CYSLTR1, COL21A1, TFEC, ATF3, CLC, GBP1, MPZL3, SULF2, CD38, CPVL, AQP9, FOSB, CLEC7A, IGFBP4, CDH12, PROX1, SELPLG, TGM2, HPGDS, SLAMF8, PTAFR, NPL, CEACAM1, GRIK3, DBP, ASPM, C1orf162, LYPD1, MEFV, LBP, ANPEP, CD79A, IL1A, MS4A7, AHSP, HAS2, SYT1, TMEM154, WIPF3, TNFAIP6, CLGN, THRA, ABCG1, SKAP1, KMO, PNP, APBB1IP, SKA3, NEGR1, SPI1, NLRP3, ADGRL4, BIN2, CD3G, KCNF1, PTPN22, DPT, CEACAM4, CD44, CSF3R, ALAS2, LGR4, CXCL10, CD84, SERPINE1, PIM2, LAT, CLSPN, SRPX2, MECOM, NCF4, MXD1, ST8SIA4, FBLN5, CLEC4C, LGALS2, IL1RN, EREG, HPSE, PLAU, FMNL1, PIP5K1B, RNASE6, GADD45B, CYBB, CD3E, PTPRB, FCRL5, SLA, CASP5, GAP43, G2E3, EDN1, ICAM1, CCL24, ABCC9, CLEC2B, ASPN, PLAUR, MLKL, NCKAP1L, ARPC1B, SELL, PXDN, S100A8, LRRTM3, ATP6V0D2, CD226, CHST11, IDO1, GZMB, VAV1, LYPD6, CXCL2, MPZL2, CD163, COL10A1, CST7, BATF, PARVG, PTPRC, RELB, GLIPR1, TRAF3IP3, HCAR3, CD274, MSR1, S1PR4, LCTL, FCAR, LAMP3, TBXAS1, PILRA, SH3GL2, TREM1, ADGRE1, SASH3, DPP4, PLPPR5, KNL1, KRT23, CXCL3, LCP2, KYNU, SELP, IRF8, SQOR, CNTN4, PALMD, SIGLEC10, CXCL13, TNFRSF17, CCL2, CXCL8, DPP6, CCNA2, MYO1F, HLA-DMA, FCER1G, RNASE2, PLA2G7, BCL2A1, SLAMF1, STEAP1, CCR2, C5AR1, CLEC12A, TLR8, HLF, HCK, IFNG, CLEC4E, ACADL, IGSF6, PSD4, ADAMTS19, SELE, SLC2A3, EVI2B, TMEM108, SLC7A5, CAPG, SLAMF7, ACSL5, CD27, SORL1, ADAMTS4, TRIB1, EDIL3, SPC25, ISG20, SP140, SLC11A1, FABP1, WAS, IRF4, COL15A1, MCL1, HLA-DQB1, PIK3CG, B4GALT6, JUNB, IKZF1, KPNA2, TNR, PLA2G2D, TIMP1, GBP5, DOCK8, MS4A6A, KCNAB2, KCNH5, CHI3L1, CTLA4, CXCR4, CSF2RB, SNX20, CSF2RA, CD74, HCAR2, ITGAL, FYB1, SLC25A37, BTLA, NAIP, OSR2, CORO1A, DLGAP5, TNFAIP8, FPR1, UCP2, PRKCB, STAC, PTPN6, PROK2, THEMIS2, C3, EPB42, NKG7, CCL20, CD3D, CXCR1, SPP1, MCEMP1, RASGRP3, IL23A, CLEC4A, JAML, MMP7, GPR84, CD53

Column: 12903_2020_1266_MOESM2_ESM.xlsx-Additional_file2_DEGs-Unnamed_0
Caption: According to the principal component analysis (PCA), the data from two samples, GSM**2**  Additional file 2. Details of differentially expressed genes of pulpitis
Genes (466): ADAMDEC1, APOC1, ZBP1, AHSP, COL21A1, TCEA3, LPXN, ANLN, FAM20A, SLA, VLDLR, SLAMF8, PPEF1, TACC3, ADAMTS19, LAT, SQOR, BMP5, NR4A3, KMO, IDO1, KCNAB2, IL23A, CLGN, VAV1, EDIL3, PTPRB, SIGLEC9, NR4A2, CD226, ACP5, LCTL, RNASE2, PIP5K1B, SYTL3, SKAP1, NOD2, SERPINA3, CXCL11, CSF2RA, GRIK3, NETO2, CEACAM4, PLAUR, TIMP1, PLAU, CD3E, CXCL3, DOCK8, WARS1, NPL, TNFAIP6, CTSH, RHPN2, TET1, PRKCB, FCGR2A, PTAFR, NCKAP1L, C14orf39, TNFRSF17, LCP1, CYBB, PTPN6, CTSS, CLSPN, TNR, PCLAF, OPRK1, SLAMF1, NRIP3, LRG1, FGFR2, CCL24, CLXN, PKIB, CD3G, WIPF3, PTGS2, CD68, BARX1, LYZ, VGLL2, CNTNAP4, SLC7A5, ACSL1, ADAMTS1, STAP1, EIF1AY, ARPC1B, HLA-DQA1, NNMT, IL1R2, RASGRP3, CCDC178, TNFAIP8, HMOX1, FYB1, NEGR1, CD44, BTLA, ITGAL, SNX20, EDN1, LYPD1, SAA1, CPVL, NLRP7, MCTP1, SORL1, CD53, ABRACL, KRT14, PXDN, RGS9, ADGRL4, NUGGC, GLT1D1, SEL1L3, ZFP36, SLC11A1, COL25A1, TC2N, BCL2A1, ANGPT2, RRM2, JAML, SYT1, CARD16, NAIP, LCP2, CRYBG1, SELE, SPI1, CD2, CD48, EVI2B, LBP, CEACAM1, ABCA1, CATSPERT, LRRC15, FCER1G, ADGRG3, STAT4, CXCL2, TRHDE, CD38, ZNF385D, AOAH, MECOM, ST8SIA4, MS4A14, GZMH, PLA2G2D, SPP1, ANPEP, IL6, PLEK, RGN, BAZ1A, IL1RN, CLEC2B, UCP2, OSR2, MYO1F, LILRB4, HLA-DMA, STRIP2, COL12A1, ASPN, MS4A7, FOS, NLRP3, CCL20, CSF2RB, SLAMF6, ZNF607, GBP5, PLCG2, SH2D1A, PAX3, SULF2, NUDT11, ACAP1, EREG, CAPG, MCOLN2, CCR2, C1orf162, ALOX5AP, LRRTM3, IRF8, IL6R, SH3GL2, KRT23, CLEC7A, PSD4, SKA3, CGNL1, TREM1, CXCR4, VNN2, LGALS2, SRPX2, MMP7, CDH12, C5AR1, ADGRE1, EYA1, LMO3, EFHD2, IL1A, CHST11, CXorf65, ABCG1, NUSAP1, PLPPR5, TACSTD2, GREB1L, EPB42, PROX1, MZB1, KCNF1, THEMIS2, PROK2, SFRP4, FCGR2B, PTPRC, STX11, CD74, CLEC4C, FAM161A, MYO1G, LAMP3, MMP9, PNP, FMNL1, IFNG, DPT, MCL1, PILRA, CD93, SLC16A10, ADAMTS4, TBXAS1, BIRC5, G2E3, HCAR2, NCF4, FBLN5, EAF2, CHI3L1, WAS, GHR, BIN2, CTLA4, CABCOCO1, TES, FCRL5, SLC38A11, STAC, DUSP1, FCAR, PTPN2, FFAR2, PI3, CLEC4A, ASPM, MPZL3, FPR1, GADD45B, GBP1, CXCL13, TMEM154, MCTP2, ZNF711, ADGRE3, KCNH5, PIM2, SAT1, MEFV, SLC37A2, CD300LF, ZNF534, DIPK2B, C3, RELB, GCH1, QPCT, ISG20, COL15A1, STAMBPL1, RSPO2, TNFAIP3, RNASE6, HCK, NKG7, TEK, MXD1, PLXNC1, RAB31, MSR1, P2RY10, S1PR4, KIF5C, TRAF3IP3, B4GALT6, VWC2, OLR1, ELMO1, SLAMF7, FOSB, CST7, CYRIB, KYNU, PIK3CG, APBB1IP, CCN1, KNL1, SELPLG, CD3D, LILRA5, CNTN4, SP140, KCNK12, HPGDS, LYPD6, SELP, JUNB, DERL3, MCUB, ADA, MPZL2, CASP5, TMEM273, CD84, SULT1B1, OLFML1, DUSP5, TLR8, SLC9B2, ICAM1, GAP43, CD163, TSPAN8, CD69, NCF2, PTPN22, CD274, SERPINE1, PALMD, PER3, IRF4, GLIPR1, TFEC, GPCPD1, ARHGAP25, STEAP1, TRDN, SLC2A3, RASSF6, ARHGEF3, ALAS2, S100A8, CDH5, ANO5, DLGAP5, PLK3, HAPLN1, FAM209B, DPP6, CXCR1, PARVG, LILRB1, KPNA2, LAIR2, CORO1A, FCRL2, ACADL, ATF3, TMEM108, TNFSF13B, EFEMP1, FIBIN, HAMP, THEMIS, FMO3, CHRDL1, PARP15, RGS16, TAGAP, MS4A1, IGSF6, SIGLEC10, ADGRE2, MCEMP1, MS4A6A, CD1D, CSF3R, CD37, FAP, SOD2, PYHIN1, COL10A1, CYSLTR1, AQP9, CXCL8, IL32, IL24, ESM1, FABP1, HPSE, F5, ABCC9, HAS2, CALCRL, SDS, TGM2, DPP4, PLAAT1, TRIB1, LGR4, ACSL5, DBP, GZMB, KIAA0040, HCAR3, THRA, CCL2, TASL, CLEC12A, CD86, PDZRN4, ACTA2, SELL, DPEP2, SASH3, IGFBP4, NABP1, CNMD, HLA-DQB1, HLF, ATP6V0D2, SNX10, GK, CD27, GPR183, CCL7, CXCL10, GPR84, PLA2G7, CLEC4E, COL4A1, IKZF1, CLC, PLAC8, BATF, MLKL, CD300A, PCDH17, CD79A, MOXD1, SLC16A7, SLC25A37, SPC25
